Source: Rummagene, which extracts columns of genes from supplementary tables. Genes are given as human symbols even where the study used another organism, and not in the table's order.

Genes (5): ACAN FOXF1 SMAD2 SOX9 TUBB
Column: nyy012.nxml--Antibody
Caption: Cells and sections fixed with 4% paraformaldehyde for **1**  List of Primary and Secondary Antibodies Used in Immunohistochemical StainingACANCOL2FOXF1SMAD2SOX9TGFβR2TUBB

Paper: PMC6292795
